Paper: PMC9853450
Gene lists read by software from the paper's tables and supplementary files (Rummagene). Names were converted to human gene symbols, whatever the organism studied; row order is not kept.

Column: fonc-12-1046974.nxml--Unnamed_0
Caption: differentially expressed in ≥ 50% GBC cases (i.e. 6 patients) and are shown in **Table 2**  A list of 29 DEPs in ≥ 6 early stage GBC patientsGene SymbolALBANXA3AOC3BGNCKBCOL6A1DCNDEFA1DESFLNAHBBHSP90B1HSPA5HSPE1KRT18KRT8LUMMPOMYL6MYL9P4HBPRELPPRTN3S100A8SERPINA1SOD2TAGLNTPM2TPSAB1
Genes (29): ANXA3 ALB LUM KRT8 HSP90B1 MYL9 AOC3 DES HSPA5 DEFA1 FLNA TAGLN BGN KRT18 TPSAB1 SOD2 HSPE1 PRTN3 MPO PRELP SERPINA1 DCN CKB P4HB TPM2 MYL6 COL6A1 S100A8 HBB

Column: Table_1.xlsx-Supp_Table_S2-Unnamed_4
Caption: sample used for quantitative proteomics and/or Western blot and/or IHC analysis are shown in **Supplementary data Table S1**  Click here for additional data file
Genes (184): HSPE1 APOA2 VIM PGRMC1 HLA-DRB1 SUB1 NME1-NME2 AHCY MZB1 ATP5F1C S100A11 ATP6V1A ALB MYL6 TPM2 APOA1 LGALS3 ARL6IP5 S100A8 ITGB2 LBP DCN S100A6 TAGLN2 SSR1 BPI SOD1 HPX MOGS HSP90AA1 HNRNPA2B1 KRT7 TYMP RPL14 C6 ORM1 H4C12 TUBB APOC3 RNASE3 ANXA3 CLTC H1-5 DES HSPD1 MT-CO2 CLU VDAC1 TXNDC5 SPTB AKR1C3 THY1 KRT19 LRPPRC C9 HLA-B VTN H2BC5 MMP9 APOE RPL5 FBLN1 DEFA1 HBB RALB HNRNPA3 COL6A1 ITGAM TAGLN MYL9 TPM3 TXN HDGF PGK1 CA2 PRDX2 SLC25A3 YWHAE RPS28 COL1A2 HSPA5 EPPK1 COX5A PRDX1 COL6A2 COL14A1 LCN2 HBA1 LMAN2 PTGES3 RETN VCL APOB COX5B S100A9 RPN2 RAB1B EZR HNRNPA1 C1QBP HSPB1 LUM SET KRT8 CALR CAPG ATP5F1B CD63 HBD DIABLO MDH2 POSTN FABP5 PPIB KRT18 HNRNPF PRDX5 AGR2 FGB CEACAM8 ALDH1A1 CA1 CTSG APOC1 FLNA SOD2 LAMP2 RPS9 SERPINA3 LDHA HSPA8 COL6A3 ATP5F1A PSAP TPSAB1 CFL1 FGA EEF1A1 HNRNPK CYC1 STOM PRTN3 SERPINA1 MPO LTF TPM1 ANXA5 NPM1 BGN MACROH2A1 PSMD2 LMNB1 ELANE BST1 CES1 HSP90B1 ARF4 AK2 SLC4A1 OLFM4 ATP5MF-PTCD1 AOC3 YWHAZ CTSD PFN1 ACTA2 PDIA6 LAMP1 AHSG P4HB ARF1 TST DMBT1 LYZ IDH1 CKB H2AC21 PRKCSH NUCB1 CLIC1 HP PRELP ENO1 PRDX3

Column: Table_1.xlsx-Supp_Table_S3-Unnamed_4
Caption: sample used for quantitative proteomics and/or Western blot and/or IHC analysis are shown in **Supplementary data Table S1**  Click here for additional data file
Genes (256): S100A9 ORM1 CEACAM5 H3-3B LUM GPD2 CPS1 SLC2A1 RRAS BCAP31 GSTA1 MCM6 APOA2 EPX COL6A1 AFG3L2 PTPRC TAGLN HMGCL VCL DCXR IDH3A HBB H1-0 MPO TRIM28 DPYSL3 AZGP1 STOML2 PHB1 SUCLG2 AGR2 KRT20 VCAN CD9 REEP5 COX5A RPN1 VDAC1 LCN2 CSE1L MPST PRKDC LGALS3 TUFM NCSTN RPL23A MT-CO2 HSPA5 STT3A SLC25A5 LGALS1 PDLIM7 DAD1 HLA-A BLVRB KDSR ALB HBD LMNB1 CA2 RPS20 H4C12 PGM5 AZU1 ALDH2 NUCB2 SERPINA1 H2BC5 IVD ERP44 FOLR2 PTGES3 RPL17-C18orf32 GC SCP2 ATP5F1A MYH9 PDCD6 H1-3 HSPD1 MTDH COL14A1 HSP90AB1 HBA1 IARS2 MYL6 RPS15A DECR1 TSPAN8 HSP90B1 HLA-C XRCC6 TST SOD2 TPM2 AOC3 NAMPT RPL14 TUBB4B KRT18 ETFB NIPSNAP3A COX7A2 GOT2 BANF1 ETFDH HADH HSPE1 TSPO OLFM4 HSDL2 BGN APCS GCA HNRNPA2B1 GSTK1 ACTN1 KRT8 NDUFA8 ELANE DNPH1 SSR4 HPX CMPK1 SORBS1 CCT7 DEFA1 NARS1 TOP1 H2BC17 CP ADH1B ADH1C ATP5PD OGN RPS13 FMOD RPS28 SLC4A1 ATP5F1B SRSF1 SYNM NME1-NME2 NIBAN1 CTSD MYH10 FBN1 RBMX RALA TUBA4A RPL18 CAV1 EPCAM PRTN3 CKB ATP5PB CS DDOST UQCRB SOD3 FHL1 CYB5B HDGF IDH2 CPNE1 ACADS ECH1 CTSG HSPB6 KRT7 DPM1 SUB1 LOC102724023 FBLN5 LTF TM9SF3 RAN TAPBP MYL9 CLTA MYO6 PDIA3 ARL6IP1 STT3B HP TOMM22 ATP1B1 TMED9 PRDX2 S100A8 DCN AKR1B10 APOA1 RBP1 ATP1B3 LGALS4 DES CLIC1 ATP1A1 CAVIN2 C1QC TPSAB1 H2AZ1 CNN1 PTMA LYZ SSR1 ASPH PHB2 COL6A2 ACTC1 TOP2A HMGCS2 DNAJA1 B2M ANXA3 HNRNPH1 H1-5 RPL36 PRELP RPL15 SLC25A3 TGM2 EHD2 OLFML3 C3 GALNT1 S100P VIM HMGB1 PDIA6 CA1 ACADM PRDX3 SLC75A1 COX6B1 TRAM1 XRCC5 TMEM33 HNRNPU COX5B HNRNPA1 MDH2 DDX17 P4HB TXN KRT19 ANXA13 MYLK ATP5ME SPON1 FLNA MYH14 TARS1 PYCARD

Column: Table_1.xlsx-Supp_Table_S4-Unnamed_2
Caption: sample used for quantitative proteomics and/or Western blot and/or IHC analysis are shown in **Supplementary data Table S1**  Click here for additional data file
Genes (357): ATP5MF-PTCD1 SPON1 SLC25A3 HNRNPF NPM1 CP PRDX1 DDX17 PRDX2 LRPPRC PDIA6 AHSG TPM1 TUBB4B APOA2 HSPD1 PTPRC RPS13 TUBB CS NIPSNAP3A C1QBP SLC75A1 S100A9 ATP5PD S100A6 NAMPT ATP1B1 CKB ATP5PB LYZ DES BLVRB RPL15 TUFM DAD1 LAMP2 FOLR2 TOP1 STT3A EPCAM CYC1 CLTC XRCC5 LAMP1 TOP2A HBA1 GOT2 RBMX ACADS APOB IVD POSTN RPS28 RPL23A NCSTN ALDH1A1 FABP5 ACTC1 TUBA4A MYLK BGN SLC2A1 ACTN1 CFL1 TGM2 STOM ATP5F1A VCL SORBS1 MTDH FMOD MZB1 CPNE1 CTSG AKR1B10 HNRNPA3 ATP5ME KDSR ERP44 TMED9 RETN RPN1 CD63 ARL6IP5 YWHAZ ETFDH LMAN2 ARF4 SERPINA3 MDH2 ATP6V1A DNPH1 C9 CCT7 CSE1L CAPG ARL6IP1 COL1A2 KRT20 PDCD6 PRDX3 S100P HSPB1 APOC1 ITGB2 DECR1 HBB IDH3A HPX KRT19 RAN VIM HNRNPU LGALS3 KRT7 HSPB6 BPI BCAP31 LTF RPS20 SOD1 ETFB KRT8 COL6A1 RRAS HP SET DCXR PSAP FBN1 CAV1 COX6B1 AK2 CA2 DMBT1 TSPAN8 SOD3 ASPH LGALS4 HBD TPM3 PYCARD CNN1 H2AZ1 LOC102724023 MT-CO2 HLA-DRB1 S100A11 CLTA NME1-NME2 AKR1C3 AGR2 P4HB NIBAN1 PDIA3 LCN2 SLC25A5 ACADM PGM5 SYNM DPM1 DPYSL3 HNRNPA2B1 MOGS TPSAB1 TXN OLFM4 SSR1 PPIB MYL9 HLA-C XRCC6 APOE RPL18 MACROH2A1 ATP5F1C RNASE3 TAPBP FHL1 HLA-A SRSF1 TM9SF3 HSPA8 HSP90AB1 ATP5F1B CES1 HNRNPH1 TOMM22 TAGLN2 SUB1 ALB ENO1 MYO6 PDLIM7 DEFA1 SOD2 H1-3 IDH2 YWHAE HNRNPA1 HMGB1 OLFML3 MCM6 SCP2 MYH14 ARF1 GC CPS1 H1-5 SLC4A1 LUM GCA RAB1B H3-3B COL6A2 REEP5 ELANE EPPK1 FBLN1 KRT18 RPL14 HSP90AA1 FBLN5 CLU SSR4 AZU1 CTSD AZGP1 LBP CMPK1 GPD2 GSTA1 ORM1 TARS1 H1-0 NDUFA8 DDOST H2BC5 PHB2 SPTB B2M COX5A COL6A3 TYMP RPL17-C18orf32 AFG3L2 MYH10 ACTA2 TPM2 RALB C3 HADH HSDL2 COL14A1 GSTK1 LMNB1 ALDH2 TMEM33 THY1 TSPO EEF1A1 MYL6 APCS IARS2 CAVIN2 PRELP NUCB2 PGK1 PHB1 PFN1 H2AC21 PRTN3 VTN BANF1 IDH1 ADH1C PSMD2 CYB5B PRKCSH ADH1B TXNDC5 HSPE1 CEACAM8 SUCLG2 FLNA APOC3 CA1 LGALS1 VDAC1 DNAJA1 H4C12 HLA-B TAGLN GALNT1 NARS1 AHCY RBP1 ANXA3 PTGES3 RPS15A STT3B C6 TRIM28 APOA1 FGB MMP9 RPL36 CALR UQCRB HSP90B1 STOML2 RPS9 LDHA CEACAM5 EZR EPX TRAM1 MPST PTMA AOC3 VCAN H2BC17 TST CLIC1 DIABLO ANXA5 ITGAM ANXA13 HMGCL RPN2 CD9 ECH1 SERPINA1 S100A8 RALA PRDX5 DCN COX7A2 ATP1B3 OGN PGRMC1 BST1 PRKDC FGA RPL5 MPO HMGCS2 EHD2 HDGF HSPA5 ATP1A1 MYH9 HNRNPK NUCB1 C1QC COX5B

Column: Table_1.xlsx-Supp_Table_S5-Unnamed_2
Caption: sample used for quantitative proteomics and/or Western blot and/or IHC analysis are shown in **Supplementary data Table S1**  Click here for additional data file
Genes (51): PSAP POSTN ALB COL1A2 CP HP RNASE3 B2M APOC1 C3 CTSD FBLN1 COL6A1 DEFA1 CLU MPO SERPINA3 PPIB COL6A3 FOLR2 HLA-DRB1 BGN APOB CEACAM5 AZU1 AZGP1 AHSG RETN BST1 ELANE EPCAM LUM OGN APOE AGR2 OLFM4 APCS LBP DMBT1 PHB1 LCN2 ORM1 GC C9 APOA2 APOA1 FGA APOC3 DCN VTN MMP9
